Paper: PMC6162182
Source: Rummagene, which extracts columns of genes from supplementary tables. Genes are given as human symbols even where the study used another organism, and not in the table's order.

Column: 41435_2018_15_MOESM7_ESM.xlsx-Supptable3_neutrophil_genes-Unnamed_1
Caption: logistic regression to compare sites with minor allele frequency (MAF) > 0.05 between the **3**  Supplemental Table 3(XLSX 13 kb)
Genes (143): ALOX5 ALOX5AP ANXA1 ANXA3 BCR C3 C5AR1 CAMK1D CAMP CCR1 CD14 CD300A CD44 CD47 CD93 CHI3L1 CLEC4E CLEC7A CR1 CSF2RA CSF2RB CSF3R CTSG CXCR2 CYBA CYBB DEFA1B DEFA3 DEFA4 DUOX1 DUOX2 ELANE ENTPD1 F2RL1 FAS FCAR FCER1G FCGR1A FCGR2A FCGR2B FCGR3A FCGR3B FES FGR FLOT1 FPR1 FPR2 GCNT1 GSN HCAR2 HCK HLA-G ICAM1 IL1B IL27RA IL6R IRAK3 ITGA1 ITGAM ITGAX ITGB1 ITGB2 JAK2 JAML LCN2 LGALS3 LILRA1 LILRA2 LILRA4 LILRA5 LILRA6 LILRB1 LILRB2 LILRB3 LILRB4 LILRB5 LTF LYST LYZ MAPK1 MAPK3 MEFV MMP8 MMP9 MPO MYD88 MYO1F NCF1 NCF2 NCF4 NLRP12 NLRP3 NOD2 NOS2 NOX1 NOX3 NOX4 NOX5 NOXA1 NOXO1 PADI4 PECAM1 PGLYRP1 PIK3CA PIK3CB PIK3CD PIK3CG PLAUR PRAM1 PREX1 PRTN3 RAC1 RAC2 RASGRP4 S100A12 S100A8 S100A9 SELL SELPLG SERPINB1 SLC11A1 SLC37A4 SOCS3 SPI1 ST3GAL6 STAT3 STAT5A STAT5B STXBP2 STXBP3 SYK THBS1 TIMP2 TIRAP TLR2 TLR4 TLR5 TNFRSF1A TRPM2 TYROBP VAV1 VAV2 VAV3

Column: 41435_2018_15_MOESM9_ESM.xlsx-Supptable5_ToppFun-Unnamed_14
Caption: and presentation of peptide antigen, immune system development, and biological adhesion pathways (Supplementary Table **5**)  Supplemental Table 5(XLSX 1714 kb)
Genes (120): ABCB5 ADAM2 ADGRB2 ADGRL2 ADGRV1 ADRM1 AKR1C1 ALOX15 AMT ANO7 ARHGAP24 ATP5F1B ATR ATRN AXIN1 BDH2 BPI BPIFA2 CA1 CACNA1C CCDC191 CCDC40 CDC42BPG CGN CNTN2 COL12A1 COL18A1 COL28A1 CRHR2 CTDP1 DCHS2 DCSTAMP DEFA4 DOCK6 DOCK7 DUSP5 EFS EPS8 ERAP2 EXO1 EXOSC8 FBN1 FNBP4 FRAS1 GBP6 HAVCR2 HMMR IFNE IFT38 KRT14 LAMB4 LAMC2 LCK LPA LRP1B LTN1 MACF1 MAML1 MAP7 MAPK13 MOG MSR1 MUC16 MYCBPAP MYH14 MYO10 MYO6 NFASC NFATC3 NSMAF NUDT1 PCDH15 PCDHGA1 PDZD2 PER3 PHF12 PIAS2 PIP PLA2R1 PLEK PLEKHO1 PLVAP POLG POPDC1 PRUNE1 RALY RAP1GAP RB1CC1 RESF1 RHOD RIPOR2 RNASEL RRP8 SDK1 SLC6A20 SLC6A5 SNX9 SPAG17 STAB2 STAT2 SUN2 SYMPK SYNE2 TAP2 TCF3 TG TMIGD1 TMPO TMPRSS6 TNFRSF8 TRAF4 TREM2 TSR1 TTN TXNRD2 WNK4 XRCC4 YTHDC2 ZFPM2 ZNF331

Column: 41435_2018_15_MOESM9_ESM.xlsx-Supptable5_ToppFun-Unnamed_18
Caption: and presentation of peptide antigen, immune system development, and biological adhesion pathways (Supplementary Table **5**)  Supplemental Table 5(XLSX 1714 kb)
Genes (69): ABCB5 ADAM2 ADGRB2 ADGRL2 ADGRV1 ADRM1 ALOX15 ARHGAP24 ATP5F1B ATR BPI BPIFA2 CACNA1C CGN CNTN2 COL12A1 COL18A1 COL28A1 DCHS2 DCSTAMP DEFA4 DOCK7 EFS EXO1 FBN1 FRAS1 GBP6 HAVCR2 HMMR IFNE KRT14 LAMB4 LAMC2 LCK LPA MACF1 MAML1 MOG MSR1 MUC16 MYO10 MYO6 NFASC NFATC3 PCDH15 PCDHGA1 PDZD2 PIAS2 PIP PLA2R1 PLEK POLG POPDC1 PRUNE1 RAP1GAP RB1CC1 RHOD RIPOR2 SDK1 STAB2 SYMPK TAP2 TCF3 TG TMIGD1 TNFRSF8 TREM2 TXNRD2 XRCC4

Column: 41435_2018_15_MOESM9_ESM.xlsx-Supptable5_ToppFun-Unnamed_20
Caption: and presentation of peptide antigen, immune system development, and biological adhesion pathways (Supplementary Table **5**)  Supplemental Table 5(XLSX 1714 kb)
Genes (53): ADAM2 ADGRB2 ADGRL2 ADGRV1 ADRM1 ALOX15 ARHGAP24 ATP5F1B CGN CNTN2 COL12A1 COL18A1 COL28A1 DCHS2 EFS FBN1 FRAS1 GBP6 HAVCR2 HMMR IFNE KRT14 LAMB4 LAMC2 LCK LPA MACF1 MOG MSR1 MUC16 MYO10 MYO6 NFASC NFATC3 PCDH15 PCDHGA1 PDZD2 PIAS2 PIP PLA2R1 PLEK POPDC1 PRUNE1 RAP1GAP RB1CC1 RHOD RIPOR2 SDK1 STAB2 SYMPK TCF3 TMIGD1 XRCC4

Column: 41435_2018_Article_15.nxml--Gene
Caption: 3, genome-wide inflation was no longer apparent after applying these criteria. Shown in Table **5**  Top 20 most significant sites in our rare variant Fisher’s exact testsNOD2PABPC1ATHL1PARP4MRPL50OR2T33TSPEARSVIL-AS1NOA1TYW1BPCDHA1COQ6OR52H1SKIV2LDDAH2FAM227BRPL29D2HGDH
Genes (17): COQ6 D2HGDH DDAH2 FAM227B MRPL50 NOA1 NOD2 OR2T33 OR52H1 PABPC1 PARP4 PCDHA1 PGGHG RPL29 SKIC2 TSPEAR TYW1B

Column: 41435_2018_Article_15.nxml--SetID
Genes (15): D2HGDH EFEMP2 G6PC2 HAPLN3 LMF1 MAGI2 NOD2 NR4A1 RGS12 RHPN2 SCAF4 SOS1 SRRM2 STARD13 VWA2
